Paper: PMC5090199
Gene lists read by software from the paper's tables and supplementary files (Rummagene). Names were converted to human gene symbols, whatever the organism studied; row order is not kept.

Column: srep35781.nxml--Genes_Loci
Caption: in RASGRP1 (intronic) with p of 8.34 × 10−4 (OR 1.22, 95% CI 1.09–1.37) (**Table 1**)  Association between new SLE risk variants inNorthern Han Chinese with IgA nephropathy or lupus nephritisOR9.7 kb 5′ of RGS1PTPRCMYNNLRRC34TERT19 kb 5′ of TCF7LOC285627-IL12BGTF2IGTF2IRD1PCNXL3ATG16L2FCHSD2UBAC2-MIR548ANRASGRP16.1 kb 5′ of CCL22CD226SIGLEC6SYNGR1
Genes (13): ATG16L2, CD226, FCHSD2, GTF2I, GTF2IRD1, LRRC34, MYNN, PCNX3, PTPRC, RASGRP1, SIGLEC6, SYNGR1, TERT
